Paper: PMC10682489
Source: Rummagene, which extracts columns of genes from supplementary tables. Genes are given as human symbols even where the study used another organism, and not in the table's order.

Column: 41598_2023_48185_MOESM1_ESM.docx-0-Gene_Name_1
Caption: extraction and quantification was confirmed by SDS-PAGE (Sodium Dodecyl Sulfate–Polyacrylamide Gel Electrophoresis) (Supplementary Fig. **S1**)  Supplementary Information
Genes (50): A2M AHSG ATG10 BLTP3A BLVRB BPGM C1RL C4B CA1 CA2 CENPF CEP290 DDT DEFA5 DMKN ERN1 HBA2 HBB HBD HBG2 IGFBP2 ITM2B KRT14 KRT2 LECT2 LMOD3 LRRC4C MIF MLXIPL N4BP3 NPPA NTS OR4D6 PABPC1 PACSIN2 PRDX1 PRDX2 PRDX6 QPCT RPS8 S100A4 S100A6 SCGB3A1 SUPT6H TXLNB TXN UBB UNC13B ZBED1 ZSWIM6
